Paper: PMC9241269
Gene lists read by software from the paper's tables and supplementary files (Rummagene). Names were converted to human gene symbols, whatever the organism studied; row order is not kept.

Column: 13046_2022_2420_MOESM2_ESM.xlsx-Table_2-Supplementary_Table_2_List_of_45_genes
Caption: to separate the cell lysates. Appropriate antibodies were used for protein identification (Supplementary Table **1**)  Additional file 2: Supplementary Table 1. Antibody information. Supplementary Table 2. List of 45 genes
Genes (9): ANGPTL2, AP1S2, C14orf132, CAP2, CHN1, CLIP3, COL5A1, CYBRD1, DIO2

Column: 13046_2022_2420_MOESM2_ESM.xlsx-Table_2-Unnamed_1
Genes (9): DPYSL3, EFEMP2, FBLN1, FBLN2, IGFBP6, JAM3, LUM, MSRB3, NPTX1

Column: 13046_2022_2420_MOESM2_ESM.xlsx-Table_2-Unnamed_2
Genes (9): NR2F1, PALM, PLAT, PRICKLE1, PRICKLE2, PTGIS, RAB31, RBPMS2, RGS4

Column: 13046_2022_2420_MOESM2_ESM.xlsx-Table_2-Unnamed_3
Genes (9): RSPO3, SCG2, SELENOM, SFRP4, SLIT2, SOX18, SYT11, TCEAL3, THBS4

Column: 13046_2022_2420_MOESM2_ESM.xlsx-Table_2-Unnamed_4
Genes (8): CAVIN1, CCL2, CD34, EPHA3, GNG11, TPM2, VIM, ZSCAN18
